Gene lists read by software from the paper's tables and supplementary files (Rummagene). Names were converted to human gene symbols, whatever the organism studied; row order is not kept.

Genes (11): CDH2, DDAH1, HSPA8, IFNGR2, INF2, ITLN1, KMT2C, MOB3C, NIPSNAP1, PHLDB3, SLPI
Column: MEC-34-e17804-s001.docx-2-Predicted_Gene

Genes (136): A2ML1, ABTB1, ACOD1, ACSS3, ADGRL4, AKR1A1, ALAS1, AMPD3, ARRDC3, BCAS1, BHLHE40, BMAL1, C4A, CASP9, CCNB3, CDC20, CDH2, CEBPB, CH25H, CHST9, COMMD1, CTSE, CYP1B1, CYSTM1, DDAH1, DSP, DST, DUS1L, F3, FBXL14, FCER1G, FGGY, FOSL1, FUNDC1, FUT1, GGACT, GPALPP1, GPNMB, GPR146, GTPBP4, H1-0, HBB, HLX, HS3ST5, HSDL1, HSPA13, HSPA8, HYAL2, IFNGR2, IL17D, IL2RG, INF2, ISYNA1, ITLN1, JMJD6, KLF10, KLF15, KMT2C, KRT4, LDHD, LRRN4CL, MASTL, MBOAT1, MMP3, MOB3C, MORC3, MRPL19, MSMB, MUTYH, NCKAP1, NIPA2, NIPSNAP1, NKIRAS1, NNMT, NUDC, ODC1, OSBPL10, OTUB1, OXLD1, PAPSS2, PCLAF, PHLDB3, PI3, PLK1, PNLIP, PPIF, PRMT5, PTCD3, PTPN9, RAB32, RBSN, RIPK3, RNF183, RPL14, RPL18A, RTP4, SACK1D, SCN2A, SETDB2, SFTPC, SGMS1, SLC2A1, SLPI, SLX1A, SMC2, SMUG1, SPRY1, SRP14, SULT1C2, SULT6B1, TAF4B, TAF6, TAMALIN, TFAP2B, TFAP4, TGFBI, TIMCC, TKFC, TMEM42, TOP2A, TP53RK, TRPS1, TSC22D1, TSC22D3, TSPYL2, UBXN2A, USP53, VMP1, VWA5A, WDR12, WNT5A, ZFHX2, ZMAT2, ZNF148, ZNF410, ZNF689
Column: MEC-34-e17804-s001.docx-3-Predicted_gene

Paper: PMC12143364
